Paper: PMC8439280
Source: Rummagene, which extracts columns of genes from supplementary tables. Genes are given as human symbols even where the study used another organism, and not in the table's order.

Column: JEV2-10-e12140-s002.docx-11-gene_symbol
Caption: types of rotors, antibodies and TaqMan assays used in this study are summarized in **Tables S1–S3**  Supporting Information  Click here for additional data file
Genes (100): FASN ALDOA H4C16 GNB1 GNB2 YWHAQ CD63 YWHAG ACTN4 AHCY TUBB4B RALA RAP1B ANXA6 LGALS3BP H4C6 FLOT1 LDHA GAPDH H4C2 C3 RAB5C GSN ANXA11 PFN1 KRT1 CFL1 CLTC MSN CDC42 ITGB1 YWHAE GDI2 CD9 RAN CCT6A TFRC HSP90AA1 H4C11 TCP1 VCP SLC3A2 CLIC1 UBA1 TSG101 BSG ACTN1 CCT4 H4C8 HSPA8 CAP1 CCT2 ANXA7 ATP1A1 ANXA5 HSP90AB1 PRDX2 A2M HSPA5 TPI1 H4C9 GNAI2 FLNA RAB7A YWHAB LDHB KRT10 ALB EIF4A1 CCT8 H4C12 PRDX1 ANXA2 H4C4 IQGAP1 PDCD6IP RAC1 MYH9 GPI EZR YWHAZ ACLY RAB10 EEF1A1 SDCBP PGK1 ANXA1 PPIA ENO1 ACTB H4C1 PKM EEF2 RHOA CD81 FN1 GNAS TLN1 KPNB1 CCT3
